Paper: PMC9732137 (part 8 of 14)
Source: Rummagene, which extracts columns of genes from supplementary tables. Genes are given as human symbols even where the study used another organism, and not in the table's order.

Column: mmc4.xlsx-PAAD-target_genesymbol
Caption: Supplementary data 4
Genes (723): RRM2, CD6, CENPA, ZPLD1, ABCG8, AMHR2, CCR7, CGA, GINS1, CCR9, TIMD4, IL20RB, KRT7, GFI1B, CTRL, E2F1, ITGB6, STMN1, ITGAL, F5, E2F8, HMCN1, CENPU, FPR3, CDKN2A, UGT1A6, S100A10, VSNL1, IL2RA, PLA2G2A, GRIN2D, FBN1, C5, PROC, TSHB, SLC9A3, CCR3, NT5E, WDR62, DAPP1, TUBA3C, CTRC, CD247, CXCR4, ASF1B, BTN1A1, SELL, NPR3, COL6A2, BIRC3, PNLIP, BACE1, GLI2, MCHR1, PTTG1, HBZ, CRLF2, THY1, HLA-DRA, GPNMB, LST1, CDCA2, LAMB3, HOXA10, CCL20, NRG4, RORC, POLQ, LGALS3BP, PALLD, FOSL1, TGM2, CR2, ORC6, MYL2, ASPM, SLPI, VDR, PLXNC1, GAPDH, STING1, TLR7, KCNA2, ARHGDIB, CAPG, CHRNA3, HR, ACTN2, CCL7, SERPINA3, CSTA, USH1C, ESM1, FBXW12, EPHA2, CD3D, SHC4, APCS, TNFRSF10A, PRSS3, ARPC1B, ITGB7, RGS6, PLXDC2, CKAP2, WNT7A, F2RL2, RAC2, EFNA5, AMY2A, RHBDL2, HAVCR1, CDK1, ITGA11, MTUS2, BUB1B, PENK, PF4, EPHA8, IKZF3, PPARG, LTB, ITGB2, NDC80, GATA4, ECT2, TFF1, FGF18, HOXB9, BPI, IL22RA1, CYP24A1, ANPEP, SCN1A, CCRL2, CCL5, EPHA7, SNX20, LOXL2, SIM2, SKAP1, SEL1L, DEPDC1, MMP9, FGF14, SPAG5, DTL, CD40LG, CD2, KIF4A, SRGN, MCM10, SLC39A14, HLA-DRB1, PDCD4, CD27, PDIA2, KRT14, PTPRCAP, TPM4, BLK, DLGAP1, GCAT, FCGR3A, COL8A2, HMX3, MMP14, CDH2, CLDN2, COTL1, EYA2, CD79B, ANXA2, CDC25C, LGR6, TMPRSS15, LPA, NMUR2, IVL, XDH, CLCA2, BDNF, HOMER2, ADAMTSL1, FOXP3, TNFRSF11B, CDC20, GLI1, MUC4, ABCG5, FHL2, SPARC, CKS2, C1QC, CDH23, MARCKSL1, RAD51AP2, CCNA1, ANKS4B, SPN, LGALS3, SERPINE2, IL12B, RGS4, PDLIM7, CLIC1, DAZL, LMNB1, NCF1, SERPINB4, VIPR2, S100A4, CD74, MAPK8IP1, FGF1, FZD10, H2BC11, SOSTDC1, COL7A1, HAVCR2, TNFAIP6, FZD7, GRB10, ABCG2, LCN2, CD1E, TENM4, CYP1B1, COMP, IFIT3, GTSE1, PTK6, PKM, IGFBP5, SHC3, FAP, LCK, DBH, CD3E, SH3KBP1, S100A11, ITGB3, SLA2, PITX1, EREG, GINS2, IL1RAP, AIF1, ECM1, ALB, CNTNAP2, UMOD, TOP2A, ERN1, DEFA1B, CCR6, EPHA3, PLA2G1B, CORO1A, REN, AHNAK2, ANK1, IL2RG, AOC1, EYA1, HMGA1, CEACAM1, MYO1E, USP44, BLM, ABCB1, POU2AF1, FOXA1, PBK, TUBA4B, LAMA3, TREM1, PLS1, FGFBP1, CCL25, TTK, ADGRB2, LEF1, FGF5, VNN2, SLC2A1, PLK4, CYP4F12, ITGB4, TACC3, SH2D2A, MMP13, UPK3B, TNFRSF11A, EPO, KPNA2, LYPD3, SHCBP1, MX1, BUB1, HBEGF, PLK1, OPRK1, RAD51, CD19, MET, TNFRSF18, CHRDL2, TFAP2A, UPK1B, FBLN2, SERPINB5, PTPRC, TREM2, HSPA6, NMU, DAZ1, ESPL1, TMPRSS6, PDPN, EFNB1, NCF2, EXO1, IGFBP3, ROS1, COL3A1, UHRF1, CLPS, CXCR3, TIFA, IFNG, H2AC13, CDC45, CLCA1, MKI67, FCER2, GJB6, CCNB1, MARCO, ITGB5, MIA, CA9, TNFRSF9, RDM1, ITGA4, MYCN, OSBPL3, MMP2, CD48, GP2, CMKLR2, CD82, AGR2, KCND2, CTSS, SLC24A3, FCGR2A, CD68, ACTA1, LOX, PRSS21, LTA, EFNA2, DGKI, GUCY2C, GPSM3, LILRA4, FN1, CFH, CRHR1, IL12RB1, KCNMB1, CTRB1, LAX1, KLK4, HLA-DPA1, PPBP, TNC, PLA2R1, SERPINH1, MYOF, IGFBP1, NPHS1, TSPAN1, LAMC2, CXCL2, FUT2, PLEKHH3, JCHAIN, KIF11, CCKBR, COL8A1, NOS1, LCP1, CCIN, ADAM12, CD28, TRPV6, TNFRSF6B, UBD, SH2D1A, GCNT1, GAST, MYH2, TFF3, IL1RN, ERBB4, PROP1, E2F2, KLK1, LRP8, HCN2, CD5, PIGR, PITX2, XCR1, EPS8L1, KRT2, CYP17A1, ITK, PRR5L, GBP1, NCR3, CLSPN, LTBP1, EFNB2, LIPF, HLA-DPB1, CRABP2, MMP12, PLAT, NRG3, GRAP, IFI27, MACROD2, CDCA8, NR5A1, TLR10, TNFSF11, CDKN3, FGF17, PKMYT1, LGALS1, CCL17, HOXB13, AHR, AURKA, VEGFC, RETN, HJURP, MFAP2, FZD9, NUF2, HLA-F, CD58, MEP1B, RMI2, MYB, EPHA4, SYNC, PTGS2, FPR2, LUM, RYR2, ZWINT, ROR2, NOX4, CD1A, SYT6, KIF15, ATOH1, SKA3, NCR1, RUNX1, COL4A3, GRIN2C, ERCC6L, LYZ, HLA-DQA2, C1QB, MMP3, MS4A1, CNTN1, PAX2, IRAK2, SPC24, RGS20, C1QA, CD79A, IL21R, MMP1, PLN, AFF3, IBSP, RASGEF1B, MUC3A, FOXM1, FCER1A, MAD2L1, NPPA, MMP7, FGFR3, PLAU, CD86, ODF1, CCL22, EPHB1, IL1A, CD4, NCAPH, CTSB, CCNB2, EFNA3, ACAN, XBP1, VAV1, CXCL5, MUC20, DTNA, ACTB, TRIM29, BTK, CCL19, DPP4, CDT1, WT1, CD248, TLR8, TACR1, IFIT2, HLA-DMB, PEX5L, CENPF, CNN1, F2R, MISP, COL26A1, CCR8, ITGAD, PRKCB, CHRNB4, SERPINA1, UBE2C, NCAPG, LHB, STMN2, TIMP1, COL1A2, MATN3, BIRC5, C2, KLB, BST2, BPIFB1, CD180, WNT4, KISS1, IL12RB2, PDCD1, CHRM3, ESR2, IL2RB, LY6E, MSX2, KIF18A, FCGR1A, ISG15, GPHA2, ADAMTS12, CTNND2, SIX1, NDE1, GJB2, PSMB9, GNA15, SFRP2, DMD, NPY4R, COL4A1, CR1, GAP43, FCGR2B, PIK3CG, KIF20A, HCN1, LCT, CD3G, SEC14L2, GZMB, CXCL9, TPX2, MRC1, RUNX3, SELP, MSLN, KLK5, CXCL13, WNT2, CD1B, TNFSF9, MMP10, TRPM8, SNCG, APOE, COL4A2, GJB3, SERPINB2, TNFRSF8, HMMR, HLA-G, RUNX2, SERPINE1, UBASH3B, HSD3B2, THEMIS, SEMA3A, DLGAP5, PMAIP1, PTPRH, FLNC, MST1R, MYOC, CDCA7, RACGAP1, TYROBP, ENO2, CCL21, NHERF4, BGN, NPY5R, PRSS2, MYL9, CXCL10, CD22, SIT1, KIFC1, CXCL8, CENPE, TG, COL5A2, PNLIPRP2, NRG2, RHOH, ITGA3, AREG, TRAT1, AFAP1, CYP2B6, MYRIP, SFN, COL6A3, DDX60, TK1, CTSK, KIF2C, SDC1, CMTM3, CCNA2, PSMD6, CFL1, ANXA1, KIF23, KRT5, USP17L2, LY96, AURKB, TERT, HLA-B, APLNR, KCNK3, CTLA4, MUC16, SELPLG, NUSAP1, ZIC2, FBN2, XIRP1, MAP1A, LGR5, B2M, HLA-DQB1, MYLK, COL1A1, RAD51AP1, CYP2C9, KIR2DL4, AXL, CDA, PFKP, VASP, SPRR1A, IL1R2, FSCN1, CEP55, SPC25, IL7R, HDAC9, NELL2, NRP2, CARD11, CDCA5, GATA3, INHBA, CCL8, GPC5, GRN, CD55, GALNT4, BANK1, STAR, ITGA2, IKZF1, PLAUR, DRD1, DHFR, BMP4, AIM2, CCR4, MME, PAX5, HLA-DRB5, IFI16, VCAN

Column: mmc4.xlsx-PRAD-source_genesymbol
Caption: Supplementary data 4
Genes (86): CAMK2A, PTGS1, PAX3, SERPINA5, MATK, TRPC7, COL2A1, HBG2, NTRK1, GSTM1, HNF1A, ANGPTL3, ISG15, NKX2-1, COL6A1, CENPA, SNAP25, DEFA1B, GSTM2, CIDEA, F5, ANGPT4, CENPF, KLKB1, MSS51, CHAD, TRPC3, IL19, P2RX1, GNB3, UCN2, AVP, P2RX2, TRIM9, CGB7, HOXD3, COMP, DEFA5, CGB5, HBZ, PBK, LHB, NPY, AGER, FOXL2, NTF4, PCDHA1, TSSK2, ERG, L1CAM, TLR9, S100B, DEFA3, HBB, TPX2, INS, LEP, CLPS, PRSS1, HBA1, PRSS2, PNLIPRP2, MMP26, PCDHGB1, NR5A1, BMP1, IDS, SOX10, CIDEC, PNLIP, ELANE, TSPAN1, GATA5, AQP2, MATN1, PGF, EFNA2, HJURP, TTR, FGF17, MMP9, CLDN19, RSPO1, GNRH1, COL9A1, HOXD9

Column: mmc4.xlsx-PRAD-target_genesymbol
Caption: Supplementary data 4
Genes (91): PTGS1, COL9A1, COMP, CHAD, ELANE, MEIS1, PRSS2, MMP9, PCDHGB1, GSTM2, GPRASP1, STAR, TSKS, COL4A6, S100B, COL4A3, CRP, SNAP25, NCAM1, MSS51, ITGA5, HBB, TRPC7, HMMR, DEFA1B, NTRK1, IL20RB, DEFA3, MATN1, CAMK2A, DEFA5, TTR, KRT85, SOX10, CYP17A1, CENPF, POU5F1, CDC25C, NPFFR2, HSD3B2, NPY4R, INSRR, COL7A1, P2RX1, PCDHA1, GATA5, HJURP, GJB1, COL2A1, TOP2A, CIDEC, KLKB1, HNF1A, PRSS1, SHC3, INS, LGR6, SLC22A10, NTRK3, MPZ, CLPS, TBX2, LHCGR, CYP19A1, AQP2, HBA1, SCN5A, SERPINA5, HBG2, EEF1A2, GSTM1, AGER, TRIM9, CSF3R, CRHR2, P2RX2, PAX3, SFTPB, HBZ, CENPA, EPHA8, PNLIPRP2, CLDN18, F5, COL6A1, GNG13, CAMK2N2, PNLIP, MMP3, CIDEA, TRPC3

Column: mmc4.xlsx-READ-source_genesymbol
Caption: Supplementary data 4
Genes (659): CHRM2, FGF17, E2F7, EPHB2, RYR2, TMSB10, ADGRB1, CHRM4, CXCL8, BMX, AGT, HBA1, RECQL4, CNR1, HAVCR1, SNCA, DEFA5, FANCF, CCL17, BMP4, HSPB2, MYBL2, CDH3, GRIN2A, SFTPD, SLC4A1, PBK, FLNC, P2RY14, KCNE1, RBP4, NEXN, TSSK2, RND2, CRLF1, ANK2, KCNMB1, KCND3, OLFM3, P2RX1, KIRREL3, GDF1, IL17A, KLK6, JAM2, ADAMTSL1, SPC24, KCNH2, IL22, KRT14, COMP, MYB, CCNB2, TSHZ3, SST, SCUBE2, KLRC4, GINS4, GDNF, FANCA, PITX2, NDC80, CENPF, PPBP, ADRB3, CXCL10, BRSK1, CCKAR, PTN, NR4A3, WNT1, DDN, KCNQ4, P2RX2, DEFA1B, GINS1, CDC25A, GRK1, CMA1, PTGDR, NFATC4, CCNF, FERMT2, PTPRZ1, PKD2, BUB1B, SERPINA1, SLC26A9, TRIM9, DLG4, GNB3, FGF7, REN, DEFB4A, ADCY5, CCNA1, F5, KCNA5, NCAM1, CCKBR, MATN3, PGLYRP4, CTF1, NEK2, LCN2, KCNAB1, ASB2, GATA4, DMPK, DIAPH3, IL1RAPL1, DBF4, PRL, SPP1, FGFR1, CACNA1H, CDCA8, DAPK1, HMGA2, BRIP1, S100P, NPPC, PPM1H, TAT, KDM5D, PGM5, DTL, TRPC1, BUB1, MSLN, FGF20, ZNF382, USP6, RLBP1, RDH5, LMTK3, ATAD2, MMP1, HCN1, RRAD, NRTN, PDLIM7, TTLL6, PAX2, LRRC4C, ADRB1, GNRH1, TTK, TAL1, PEX5L, GRIN1, PTPRS, FXYD1, WNT11, HOXB1, AREG, PTX3, CENPH, HAND2, TACR1, MET, PRKAA2, GABRG2, MAP2, NPPA, PIWIL1, DLGAP2, SHCBP1, GDF5, CCNB1, MCM10, KIF15, SNCG, TPM2, DMD, ITPR1, AGER, RAD51, EPHA6, IL1B, CAMK2A, FLNA, LMO1, IL22RA2, KY, CGA, NRG3, MUC20, CHRNA4, JPH2, SMC2, SOCS2, HOXA4, NPR2, USP9Y, GLI3, PLEKHH2, CSF2, PRSS1, MMP12, PRC1, PLEKHO1, P2RY1, ARC, WNT2, NME2, ADRB2, AKT3, KCNMA1, MMP11, RUNX1T1, P2RY12, CDKN3, WNT7B, KRT18, TRIM63, NOVA1, MKI67, ZBTB16, MYLK, NPR1, CNKSR2, REG1A, CCNA2, CCK, PAK3, PTPRN, GPLD1, RNF180, BLM, CXCL12, RRM2, GRIA3, FNBP1, CIDEA, FGB, ADAMTS1, TRDN, ACTN2, GRIA2, ACTN3, DSN1, AR, HMGA1, MCM4, KCNQ1, SORBS1, NTS, ROR2, CNTFR, GAP43, NCS1, PHOX2A, MAD2L1, MMP10, NOX1, PTGS1, NUF2, SKA3, MMP3, ORC1, CDON, HDC, NME1, NRXN1, TLR9, NTRK3, SALL2, CCL20, ACTA1, EFNA3, GABBR1, PRKCG, MUC16, SERPINA3, LPAR1, ST8SIA3, PKMYT1, NRG2, BOC, SRPK1, NGB, KCNIP1, SCN1A, IL19, TRIB3, PTPN5, SLPI, KANK2, UPK1A, CDH1, SVIL, WFIKKN2, BCL6, WWC1, MYOC, SLC8A1, PRPH, AKAP6, PKP1, NCAN, TRIP13, AURKA, PCSK1, JAM3, GRIN2B, RGS2, FGF23, FGF22, H3C12, PRKG2, LMNB1, MYBPC3, MCM2, SSTR5, PPP2R2B, GADD45B, AHNAK, RXRG, CLSPN, AMPD1, STOM, CFTR, FOXI1, HTR4, NHERF4, MSS51, NTN1, GZMB, PCSK2, PF4, VSNL1, HOXD3, CCND1, CHRDL1, INHBA, SCT, DRD5, DEFA3, LAMC2, PROK1, CASK, HTR2B, KRT1, SMTN, ASGR1, HRC, ADRA2B, NR1H4, SIX1, PLK1, BMP7, ITIH4, MAG, TCF7, HSPD1, S100B, GAS7, SLC22A17, GRIK2, SNAP25, NCAPG2, KIF4A, CCL26, CHRNA3, L1CAM, FAM107A, KIF23, SPAG5, CLDN5, CNTNAP2, HSPB8, NOS2, DKK1, KIT, GRM6, TENM1, CXCL9, CAV1, EXTL1, ADAMTS12, FBXO32, INSRR, HJURP, UBE2C, TPX2, GABRR1, KLKB1, NTNG1, GPM6B, MAPT, CIDEC, SOX10, CCL2, ATP2B4, ASF1B, CA2, PSD, KLF9, CAV3, PRRT2, RTN1, EYA1, BCHE, CTSG, CENPA, CDC6, LMNB2, ITGB3, TNFSF14, KIF20A, ACE2, PLN, CCNE1, UBD, NGF, GRIK5, GALR1, SLC1A2, KCNMB2, PER1, ELANE, ERBB4, TNFSF11, BAAT, CTRC, HPN, ORC6, HAND1, CHRDL2, CENPE, GPR17, PTTG1, TCN1, AJUBA, FANCB, CHEK1, HRH3, GH1, CDC45, MAP1A, NLGN3, EPB41L3, ZEB1, RORA, SKA1, APBB1, FHL1, SOX9, FGF2, DTNA, CACNA1A, AXIN2, BRCA1, ATP1B2, GCM1, SLC7A11, CKS2, POMC, TP73, SLC22A11, F7, AKAP12, PKD1, CXCR3, HOMER2, RBL1, NLGN2, MEP1B, TPM1, UTS2, MMP9, SLC2A1, TSPYL2, PLK4, PDE4D, CNN1, ETV4, TRIM71, SLC25A4, HNF4A, FGFR4, CCL18, WNT9A, UHRF1, PGLYRP3, PGR, SERPINA5, SCUBE1, ITGA5, FOXP2, LRRC7, NDC1, MAPK10, ANKRD1, NTRK1, GAS1, GPRASP1, CACNA1C, LEF1, TMOD1, CHRNB4, EFNA5, CNTN2, POFUT1, SIX3, TNNI3K, KPNA2, FGF19, PROX1, RAD54B, CDC25C, PCNA, MYOCD, CDT1, FST, ALPP, ULBP1, PI3, MYL2, RSPO1, MMRN1, FOXG1, PKNOX2, HBG2, SLC6A4, PAK6, KCNA2, ROBO3, NGFR, ADAM12, MYH2, ZFPM2, EPHA8, GHR, AZU1, CACNB2, PTGIS, FOXP3, ITGA2, ZIC2, PHKG1, KIF2C, TRPC4, RYR1, FLRT1, HNF1A, EFNA4, PHYHIP, USP2, DRD2, GNAO1, MITF, RPA3, NOS1, MSTN, RPH3A, MPDZ, FGF16, PTPRO, AMPH, DLX3, CAPN3, HTR2C, ALK, GRB7, FGFR2, EYA2, EPHA5, NR0B2, MELK, PRKCB, CDK1, GRIA1, IGF2, CXCL5, RNF112, LFNG, UBE2T, SPC25, CDC20, HGFAC, NFASC, HBB, CAPG, TTN, UCHL1, PMAIP1, APOBEC2, NCAPH, RAD51AP1, PYY, KCNE2, CDKN2A, PTGER3, ELAVL4, MMP7, COLQ, E2F1, IL11, ARID3A, PHLDB2, ANOS1, BORA, NEFL, SFRP1, FSTL3, BRCA2, MAP1B, FGF5, MUSK, MFAP4, DLG2, C1QL1, AURKB, NLRP1, USP26, TNNI3, ADRA1A, ECT2, CASQ2, BIRC5, NXPH3, GABRR2, KCNIP2, EREG, CCR6, FOXM1, PALLD, TPH1, CEBPD, CXCL11, LAMB3, MMP13, CKS1B, PTGDR2, KRT5, NLGN1, NRXN3, ADD2, FOXA2, TGFB1I1, EPHA7, CXCL17, GRHL2, CSE1L, SPINK1, USP44, MDFI, LRRK2, HSPB6, RSPO2, HCN4, PCSK1N, FGF10, CLU, CRYAB, ANGPT4, TNC

Column: mmc4.xlsx-READ-target_genesymbol
Caption: Supplementary data 4
Genes (746): PTTG2, BRCA2, KRT5, INSRR, CAV3, MET, HCN1, SERPINA5, SORCS3, UCHL1, KIT, EFNA5, DLL3, NCS1, RFC3, CYP3A4, DDN, DHRS2, DEFA3, KIF18A, FLRT1, AKAP6, CDCA7, GINS1, KRT17, MITF, CCNB1, FXYD1, ADRB1, POLR1G, AR, AURKA, KCNMA1, GPM6B, CHRDL2, BOC, LIFR, SLN, MYL9, LFNG, NGB, TSKS, SKA3, WWC1, PAX2, EFNA4, RAD51, CNTNAP1, CACNA1H, CTNND2, CKS2, FLNA, FANCB, TACC3, AKAP12, JAM3, RUNX1T1, DCT, CA2, RTN1, TNFRSF11B, STRA6, SLC2A1, NPHS1, E2F1, UPK1A, CNKSR2, CLDN2, ADRB3, MFAP4, MTUS2, MPDZ, TUBA1C, APBB1, ORC1, ANK2, PGLYRP3, CFTR, CDC45, MCM10, ASPM, FGF17, DLG4, SHCBP1, DEFA1B, TRIM9, NOS2, NLGN1, TBC1D1, MEP1B, MEIS1, RND2, MPZ, NEFL, MMP1, TPM1, BUB1B, PRSS1, KIF11, FHL1, ASF1B, FEN1, EFNA3, SORBS1, FERMT1, KIF20A, NLGN4X, KRT1, SKA1, TSHZ3, CHMP4C, TGFB1I1, GRIA4, NPPC, ST8SIA3, FOXP3, CHEK1, LGR6, CGB5, SPC24, SLC4A1, TNNI3, KCNIP2, WWTR1, ESPL1, GATA4, SPTBN2, MAP1B, HPN, EPHB2, CXCL8, KCNN4, PRPH, AZU1, DBF4, GADD45B, TNC, PTPRM, GNGT1, ANKRD2, SOX10, GRIN1, KIF4A, DLGAP5, HMGA2, NLGN3, GNG3, CACNB2, PRLR, ZFPM2, NEXN, ITGA2, KY, REN, TRPC4, SHC4, NRG3, MMRN1, NOS1, CNTNAP2, CTSG, EPHA7, RDH5, NCAPH, KIF20B, SORBS2, BAMBI, SCUBE1, HELLS, PTPRS, EPM2A, CXCL6, F5, TNFSF11, CCNB2, NRXN1, KISS1, MATN3, ITIH4, PTK7, SNCA, PLEKHH2, WDR62, RECQL4, KCNIP1, FANCI, IL1B, LCN2, CDH3, COMP, GINS2, PDE4D, P2RX1, TAL1, PRC1, CCKBR, ACAN, TRIM63, TH, GRB7, H3C12, GINS4, KIRREL3, DEFA5, PLK1, CRYAB, MAG, TPM2, CKAP2, ACTN2, ANKS1B, PGLYRP4, ACTN3, MMP9, KRT18, TRDN, PHLDA1, MSX2, HMMR, NUSAP1, IGFBP2, PHLDB2, JPH2, EPHB6, CIDEA, CIDEC, MAP1A, CYP2C9, AKT3, MYOCD, SIM2, IGFBP6, LRRK2, GFAP, IL22, EYA2, KCNQ4, RNF180, FGF5, KCNE1, ROR2, RCVRN, KRT14, LRRC7, TEX14, BLM, PLEKHO1, CHAT, MYL2, MYBL2, NCAPG2, RNF43, PTGDR2, GNAO1, CAPG, CXCL12, DLG2, FGF19, COL4A3, TENM1, IL20RA, ATAD2, SERPINA3, PRKAA2, PCSK9, CDCA8, RNF112, EPHB3, LAMB3, ERCC6L, SLC26A5, CCR8, SLC1A2, KIF2C, HGFAC, NCAPG, HOXB9, ATP2B2, JAM2, ANKRD1, NPR2, FOXA2, COLQ, HSPB2, GABRG2, GCNT1, CEP55, CLU, PKD2, TAGLN, RLN2, FGF7, MAGEA11, OPN4, GABRB2, RRAD, ALPP, EPHA5, PEX5L, OTX1, SPAG5, GRIK2, PTTG1, NPR1, GDF5, TRIM71, HOXB1, CDH1, PPP1R14A, CDC6, NGF, SYT6, CXCL5, SERPINB5, MYOM1, CXCR3, CMA1, KRT27, NTNG1, TMOD1, ROBO3, SYN3, ITGB3, ADAMTS12, KCNMB1, CENPH, PCSK1, MMP13, FSTL3, PRKCB, CCN5, FGFR4, DRD2, PTX3, DAPK1, SCUBE2, UHRF1, CHRNA3, TBX1, TRPC1, MMP7, NDC1, USP9Y, KCNA2, HSPB6, TRIP13, GHR, CASKIN1, NOVA1, RORA, CDKN3, NUF2, CCL2, GCM1, SLC22A17, NMU, VSNL1, DLK1, MCM4, PCNA, CDCA2, ZIC2, MSLN, PAK6, GH1, SHC2, DTL, GABRR1, HBG2, IL22RA1, SLC22A11, ITGA7, SPC25, TNFRSF6B, SLC8A1, ADAMTSL1, ADCY5, PDLIM7, GZMB, CHRNA4, MYB, GABRR2, EIF6, CARD11, SFTPD, NR1H4, LEF1, GNG4, WNT2, WNT1, RAD51AP1, GAP43, CTSV, AJUBA, DMD, AMPH, NGFR, USP44, CDT1, STEAP4, HSPD1, ZBTB16, AMPD1, HOMER2, NTRK3, ZWINT, S100P, HAVCR1, AXIN2, CCND1, GFRA1, CXCL10, PALLD, TK1, SORD, CTRC, FKBP5, HMGA1, KRT36, RLBP1, TICRR, ADD2, MSS51, RMI2, ATP2B4, MSTN, PGM5, KREMEN2, HCN4, KLF9, GFRA2, UBD, DSN1, ULBP1, IL1RAPL1, KLKB1, RBL1, FGF2, CNTFR, ZFHX4, KIFC1, HBB, SERPINA1, KDM5D, CLSPN, LMNB2, PKD1, CNTNAP4, AFP, SSTR5, GRIA3, NRG2, CCR6, TTK, TNS2, RRM2, NR4A3, ACTA1, ADAM12, HRC, GRIN2B, NCAN, CDC20, CCL20, FOXG1, ITGA5, DEPDC1, AHNAK, SNAP25, CENPF, BAAT, SIX1, SMTN, FGGY, CXCL9, SOX4, WFIKKN2, HJURP, STIL, FLNC, DES, GTSE1, USP26, MCM2, KCND3, RAD54B, LPAR1, UGT1A6, ADRA1A, PITX2, NR0B2, KIF24, TGFBR3, CDH23, PLK4, PTGIS, CYP26A1, CDK1, RAPSN, NPY2R, EREG, ATP1B2, PHOX2A, CAMK2A, HSPA2, CACNA1C, GNAZ, PKP1, TOP2A, CHAF1B, CCNA1, NHERF4, CENPE, FGFR1, MUSK, GRIA1, CCNA2, KLRC4, PDX1, S100B, SLC5A1, SLC6A4, ABCB11, P2RX2, CCR10, KCNQ1, AURKB, FZD10, GLS2, ARC, MME, MYOC, GRIK1, CDH10, ACKR1, ADGRB1, FBXO32, PMAIP1, DRD5, E2F8, NPPA, GRIN2D, F7, ZEB1, SALL2, ACE2, PARD6B, BRCA1, DLGAP2, TAT, KIF15, PRAME, MAP2, DIRAS3, NME1, USP2, DLX3, CASK, UGT2B4, UBE2C, SNCG, BRIP1, CHRNB4, UGT1A9, ECT2, KIF23, EPHA8, EPHA6, SERPIND1, GNB3, CNN1, RYR1, CDC25C, PACSIN1, F12, SYN2, EXO1, CNTN2, RPH3A, ALDOB, DTNA, CLDN5, KCNE2, CCNE1, HNF1A, SLC7A11, PROC, ROR1, MYBPC1, UGT2B17, TP73, NRXN3, BCL6, MTTP, AGT, LEP, IL22RA2, SYNE1, HAND2, CDKN2A, KCNH2, NLGN2, BCHE, STOM, ARHGEF17, MYBPC3, SOCS2, HRH3, CENPU, CCKAR, ADRB2, TMSB10, FANCF, RYR2, LMNB1, CALD1, EPB41L3, XKR5, TPX2, CEBPD, CUX2, PTPRZ1, REM1, HBA1, SCN1A, PSD, GAS7, MAD2L1, BMP4, GPLD1, CSE1L, GRHL2, PTPN5, FANCA, FGFR2, ANPEP, KCNAB1, RBPMS, ETV4, HTR2C, NDC80, KCNA5, ALK, OLFM3, PROX1, IGFBP1, CD36, PTGS1, APOBEC1, CENPA, AGER, SNCB, PER1, HNF4A, FGF23, ERBB4, FGF10, KLF15, CNR1, PPBP, SIX3, MYLK, BUB1, MUC20, PGR, L1CAM, CCNF, PTGDR, NTRK1, DDR2, CASQ2, GRIA2, MYH2, CAV1, UNC5D, FERMT2, DACH1, PROKR1, PF4, STMN1, GRM6, FGB, NRSN1, CXCL11, CYP2B6, ELAVL4, EYA1, KCNMB2, PBK, PKMYT1, VIPR2, SLC26A9, ASB2, MT2A, HSPB3, GRIN2A, MMP10, LAMC2, ORC6, HTR4, INHBA, ACTG2, PTPRO, PTN, GJA3, TSPYL2, SVIL, CKS1B, PHYHIP, TTLL6, MKI67, GJB1, FNBP1, PKNOX2, GNG7, ELANE, MAPT, PMCH, SHH, CDON, CDC25A, PLN, GPRASP1, RLN1, BIRC5, GRIK5, GNG8, AKR1C4, CHRDL1, BORA, MUC16, LGR5, HSPB7, STMN2, LRRC4C, ITPR1, KPNA2, PCSK1N, CAPN3, FOXM1, RGS2, CDCA5, CLDN1, POLE2, HDAC4, NCAM1

Column: mmc4.xlsx-SKCM-source_genesymbol
Caption: Supplementary data 4
Genes (944): CGB5, EPHA1, EXPH5, KLRC2, SPC24, SKA1, WNT6, MAP3K8, FLG, CD22, BCL11A, CXCL1, ACVR1B, CDKN2A, CCNB1, LOXL4, E2F1, BMAL1, BTN1A1, TSSK2, CABLES1, MYBPC3, WNK4, TNNT3, TBX2, RARB, LEP, IL12RB1, CAMK1D, GINS1, ACVR2A, SNX20, MS4A1, CAPN3, CLSPN, SCNN1B, MAF, RHO, AR, BMP2, EFNB1, MUC6, PAK3, SPINK5, MUC2, PGLYRP4, PNLIPRP2, GRM1, KCND3, CD3E, AHNAK, MLANA, APOB, NCF1, PRKG2, MYOCD, NHERF4, LOXL2, GABRG2, FGF13, LOXL3, CMA1, MLPH, PTX3, GJA1, HLA-DPA1, SERPINB5, PAEP, DPP10, SFTPD, GUCY2C, SERPINA1, ADM2, ALPI, IRF6, OCLN, PAX5, TCL1A, PIK3CD, MCM10, CXCR3, MAPK13, VAV3, CNTN2, PIP, RORA, TREM1, CGA, BMP8B, HES6, NPPC, RGS20, GH1, PKNOX2, CCR3, C4A, CIDEA, ALX4, OVGP1, CXCR2, A1BG, CCL3, NOD2, NFIL3, CCNA1, PDZK1, NOS1, MMP9, ITGB4, CDC25C, TNFSF9, SELPLG, GATA4, NPPB, SNCA, TFF1, MBP, EPO, LCAT, LTB4R, CCR1, ACTA1, BATF2, PLAT, UBD, KIF23, EEF2K, PRF1, EYA2, DLL1, LRIG1, CSF2, SELL, FGF23, ETS2, GPM6B, ODF1, HLA-DOA, MAD2L1, LIN7B, CTSS, RORC, CRYBB1, LGALS1, FHL5, WNT7B, SPTBN2, SIX1, GUCA2B, GDNF, DLGAP2, LEF1, IL12RB2, LINGO1, FCN2, IL22RA1, SLC26A9, MGAT5, TJP2, GNA15, PIM2, MAPK15, MS4A2, CGN, ZPBP, TAT, CLDN7, EFEMP1, VSTM2L, PRSS2, S100B, CD14, USP2, TRIM71, ST14, CDC25A, CGB7, KRTAP4-12, SKOR1, TAL1, IGFBP2, MYO10, NLRP7, SEMA3G, DES, BCL6, CD74, MAD2L1BP, PRSS3, PNOC, HEY1, GP6, CDH23, RPE65, MAFB, CD5, RGMA, CLCA1, FERMT3, LGALS3BP, LTB, HLA-G, NCAPH, CTSC, ATRNL1, MFAP4, AIF1, SLC6A2, CDC20, CDC45, PTPN13, JCHAIN, LTA, PRSS1, MOK, BUB1B, VAV1, UTS2, TPH1, TGM1, NOX1, UPK3B, ANKRD1, FOXP2, ITGA4, NEK6, BST2, TPX2, ELANE, CHST9, TACC3, AJUBA, PTPRF, DEFA3, CD19, JPH2, FGF22, ICAM1, BEX1, APOBEC3F, P2RY2, BTC, FGF11, C1QA, TRPA1, SH3BP2, CTRB1, HCN2, UBE2C, EPHB1, IL2RG, MUC16, CD6, GPHA2, FGFR2, LFNG, DLGAP1, KLF4, AREG, KLK5, GKN2, XDH, SAA1, IL20, S100A1, GATA1, ALX1, KLRD1, SPDEF, HAVCR2, IL38, ATF3, LMO1, NKX2-2, OSM, RNF144A, SH2D1A, ACKR2, SH3YL1, MUC20, CTSG, CCL7, CD7, DLG2, ADCY1, PTPRCAP, KHDRBS3, EFNA3, CXCL5, CRISP3, FN1, PAX3, SLC1A2, CD4, MAGI1, KCNAB2, H1-4, FBXW7, RASGRF1, KLRC1, SPRY4, ACKR4, MST1R, CCL14, LIN28B, ACE2, ACP3, CRP, SERPINB13, NRG1, EPS8L1, HCN1, CD5L, CTSB, GNAT1, CDK1, GRIK2, ESM1, FLOT1, PREX1, A2M, TP73, EPCAM, CD38, CHRNB2, JUN, ORC6, RGCC, TYROBP, MC4R, PPP1R1B, BFSP2, IFNG, TLX1, APOE, LAMA1, TLR7, WNT7A, OLIG2, MMP12, NR0B1, CDK5, CSTA, SEMA6A, COL17A1, NCR3, FGFR3, LRP2, SLC2A1, KDM7A, ADAMTS5, LCP2, PTPRN, CD244, EHF, ABLIM2, ASCL1, ST3GAL4, CST5, CXCR4, PCDHA1, CYBA, RBP4, PSEN2, NR1D1, LILRA4, TPSAB1, BAMBI, FCN1, PAWR, NLGN1, SPAG4, HES1, CCR5, HLA-DQA1, KHDRBS2, EFNA1, SYT5, NDC80, NPAS4, NTRK2, MME, GRIK1, CFTR, KCNMB1, TP63, MX1, CACNA1H, HLA-DPB1, CIDEC, KLF2, RAB27A, LNX1, COL7A1, MAD1L1, NUF2, PDE3B, CD53, ALK, DISC1, STMN2, IL1R1, MAP3K15, CEACAM1, CLDN3, EVPL, CCL11, PKP3, CYBB, WNT16, TNFRSF9, PGLYRP3, SDCBP, EBF1, GZMB, FRY, ETV5, BSG, PHKG1, ASIP, SLC6A4, IL27RA, FCER1G, KIF15, AMY2A, APOBEC3G, SCEL, WT1, SERPINA4, BRSK2, BMPR1B, HNF4G, GAPDH, CCL8, PTK6, CNN1, ERBB2, ITGB2, RXRA, PKMYT1, AXIN2, GDF15, SERPINA3, LIPF, TNNC1, CYP3A4, CCL5, KCNG1, WNT4, LY96, FBLN2, DCN, STAP2, CALML5, DACH1, RSAD2, CXCL13, FASLG, TPSB2, RAC2, NRG4, SLC4A1, HOXB7, GAS6, MASP2, ITGB3, KIF20A, ELF3, TREM2, SERPINA5, PF4, EGFR, PRSS21, VIP, ID4, HOPX, ACKR3, TRIM63, CD8A, SKA3, GRIK5, RGN, KCNG4, SEMA3A, SEMA3B, CXADR, EPHA5, NFKBIA, DUSP1, FOXG1, PLEKHB1, PNLIP, CA4, CAMK4, ABRA, FUT2, PRL, TG, MYOC, CCL18, TM7SF2, ACP5, WNT10A, DEFA1B, PRKCQ, TRAT1, PTPN3, CEL, SCGB1D2, PTK2B, RGS6, CKS2, GATA3, OLFM3, BDKRB1, RUNX1T1, CCKBR, HJURP, CASQ2, CDK5R1, SPTA1, CNKSR1, KCNH1, GADD45G, MYT1, COTL1, SH3D19, WNT3, MASP1, PLOD3, APOA4, TNNI2, F2RL1, DSG1, CCL4, PRG2, CD28, IL1RN, SPP1, NPHS2, ONECUT1, SERPINA10, LRPAP1, MMP13, TGM3, LYZ, NME1, EPHB3, NOVA1, NKX2-5, GNG2, GUCA2A, CLDN16, CXCL8, JAG1, NLRP1, GDF1, MELK, ICAM3, TJP3, SCG3, FERMT1, IL25, PTGFR, TTR, AGTR1, ICAM4, IL23R, NPPA, CTSL, PCDHGB1, CLEC4C, ZBTB16, MBL2, POU2AF1, FOXM1, IL18, CLDN1, PIK3AP1, PGR, HLA-DRA, CASP14, SH3GL2, IL1R2, DIAPH3, IRX3, PKP1, ADAM19, LTK, INHBB, PSMB10, WNT11, SPN, IL13RA2, CITED2, ITGAL, ULK1, ETV1, ZG16B, RHAG, APOC2, GPR143, F3, E2F3, VNN2, FBLN1, ADCYAP1, L1CAM, RAD51AP1, DSC1, AGT, OPRD1, RSPO1, GNGT1, LY86, GZMA, SYT9, SOX2, MYOD1, TUBA1B, FCER2, AOC1, GINS4, SSTR5, TKT, GP2, RPH3A, EGLN3, RNF112, NTS, KLRF2, FOS, TAC3, MET, GLI2, SCGB2A2, PLK1, DSP, BMP10, PODXL2, NUAK1, C1QB, HOOK1, CTNNA2, CD3G, CTNNBIP1, EBI3, GFI1, HR, SOX10, SH2D2A, SLC5A1, NYX, DSC3, HRG, WNT2B, IBSP, CR1, NEK2, CDCA8, ARNT2, POU5F1, LAD1, PARP1, CDK2, UPK1A, PPL, IL1B, EDN2, LHCGR, ASS1, BFSP1, KLK1, NLRP10, ZC3H12A, CXCL10, CXCL11, GADD45B, TRPM4, SERPINI1, TNFSF11, RAD51AP2, CASP5, LPA, ABCC8, COL9A3, KLF8, ETV4, MYO5A, CD3D, HSPA8, CAV3, KRT10, ITIH4, MSS51, MIA, NTRK3, TXNIP, JUNB, DUSP6, EDN1, NTF4, IL37, CR2, ANK3, SLAMF1, CARD18, MAP4K1, GRIN1, BIRC5, NEB, HOXB1, TAC1, NXPH1, STATH, CD70, TNFSF13B, CTSE, CD247, MAP6, SCNN1A, DUOX1, ADRB2, CXCL6, CDA, MMP3, NDRG2, CD86, FHL1, CDH2, ZBP1, KLF5, TUBB, CAMKK1, BMP4, KCNJ11, COL9A1, COL2A1, GATA2, CHRNA5, TLR10, HLTF, CCK, SUMO4, S100P, GBA1, MKI67, SYT3, IL20RB, ADCYAP1R1, MPZ, AURKB, ZP2, TUBA4A, ADM, CRY2, PKN1, CALB2, DAPK2, WNT9B, DSG3, BTLA, EDN3, TRDN, CD80, BPI, GJA3, IL13, CENPA, TOP2A, ACTC1, SLA2, UGT2B7, EREG, LYPD3, RIMS1, KRT14, BLK, FBLN5, HERC5, IL12B, CDKN3, MYBL2, MMP8, KPNA2, NOTCH3, FGF10, EFNA2, SIGLEC9, SPRR1A, CDK5R2, FKBP10, PTGS1, PTGER3, TLR8, FCER1A, PLA2G2A, CDK3, CDC6, NTF3, LCK, NPHS1, BLM, ALOX12, FCGR2A, PLAAT4, HLA-DRB5, TIMD4, SIGLEC6, KRT5, LMTK3, HBZ, SCIN, FOXD3, NME2, SLC4A4, PBK, RRAD, ATOH1, SHC4, WNT3A, P2RY1, RAD51, RXRG, SLPI, JAG2, CEBPA, IRF4, JUP, WAS, TUBB3, ID1, MARCKSL1, CD8B, SDC1, ANXA5, CTRC, P2RY4, LAMA5, THRB, HAS2, GRIA3, CD48, LY6E, FOXA1, F10, SST, SFN, CLEC2A, MYL2, OXT, AURKA, PITPNM3, PEX5L, MCF2, WEE2, PLAUR, PPEF1, WIPF3, TPO, CMKLR2, PTPRC, CD79A, FGF1, KLF9, SRMS, FCGR3A, KSR1, ABCC2, BCL2L14, KIR2DL4, UPK1B, TGM2, SND1, PDZK1IP1, PLOD1, KIF17, PTTG1, PTPRJ, SSTR1, CLK1, FANCB, TBXA2R, DERL3, CD2, ADIPOQ, PSMB9, ISG15, PIM1, CTLA4, PPY, MMP1, ANGPT4, KLRC3, MMP7, CCL27, FOSL2, POU3F1, TNFSF4, KCNA3, BTG2, C2, PKP2, SPINT1, SIGLEC5, CXCL9, AKAP4, BUB1, FZD9, IRX1, RENBP, FCGR1A, SHANK2, SDC4, KRT1, SPC25, NODAL, CST7, MITF, C4B, HTR4, CLPS, CALR, ELN, DUOX2, TBX21, PTCRA, SLC22A11, PPM1E, KCNA2, UHRF1, CEBPD, ARR3, TYR, MMP11, SLC9A3, ANO1, GNB3, TIMP1, KCNB1, NR2E3, OMP, MDK, STAT1
